Source: Rummagene, which extracts columns of genes from supplementary tables. Genes are given as human symbols even where the study used another organism, and not in the table's order.

Genes (19): FIRRM, PCDHA1, NT5C3A, SORL1, BIN1, PDE6B, CSMD1, SLC6A15, CELF1, CMC1, PICALM, IQCK, SUN2, APOE, IPMK, SYNPR, CR1, VLDLR, FERMT2
Column: v1.xml-Table_2-Closest_gene

Genes (13): CBY1, IQCK, PIGG, SUN2, NECTIN2, CELF1, MYBPC3, SELL, MS4A6A, SPI1, MS4A4A, CISD1, NUP160
Column: v1.xml-Table_3-Gene

Paper: PMC5759334
